Paper: PMC8206894
Gene lists read by software from the paper's tables and supplementary files (Rummagene). Names were converted to human gene symbols, whatever the organism studied; row order is not kept.

Column: 12013_2021_1006_MOESM2_ESM.xlsx-Sheet1-Upstream_Regulator
Caption: suggested that there was activation of this pathway (ERK group GSE adjusted p-values = 1.**2**)  Supplementary Table 2
Genes (28): SIRT1 BTK IFNA2 TGM2 ACKR2 CSF3 IL1B SOCS1 STAT1 EIF2AK2 NKX2-3 IL1RN IRF3 IRGM MYC IRF1 RC3H1 MYCN MAPK1 LARP1 IFNL1 IL6 IFNG IRF7 PRL MLXIPL TRIM24 TNF

Column: 12013_2021_Article_1006.nxml--Upstream_regulator
Caption: The top twenty activated or inhibited IPA predicted upstream regulators are shown in Table **2**  Ingenuity pathways analysis identified potential upstream regulatorsLipopolysaccharideIFNGPoly rI:rC-RNAIFNA2TNFIFNL1LARP1Interferon alphaIL1BPRLSTAT1IRF3IRF1TretinoinTGM2IfnarEIF2AK2IRF7IL6IFN betaSOCS1Bisindolylmaleimide IDexamethasonel-AsparaginaseBTKFilgrastimETV6-RUNX1ACKR2SIRT1SB203580MYCIRGMIrgm1MYCNRC3H1MLXIPLTRIM24MAPK1IL1RNNKX2-3
Genes (27): MYC ACKR2 STAT1 IFNL1 IRF7 LARP1 MLXIPL BTK IRGM PRL IFNA2 SOCS1 RC3H1 NKX2-3 MAPK1 MYCN IRF1 TNF IL1B TRIM24 TGM2 IL1RN IRF3 IL6 EIF2AK2 SIRT1 IFNG
